Gene lists read by software from the paper's tables and supplementary files (Rummagene). Names were converted to human gene symbols, whatever the organism studied; row order is not kept.

Genes (13): FGA, NTRK2, NR5A2, C7, SCML4, APOA2, TCF21, DPT, TEAD2, CMTM4, HAO2, CCL19, COL8A1
Column: fonc-09-00369.nxml--Gene_symbol
Caption: knockdown induced the expression of COL8A1, TEAD2, and CMTM4, which were upregulated in ICC (**Table 2**)  Genes related with ICC development based on FTO regulationCOL8A1TEAD2CMTM4C7HAO2NR5A2CCL19TCF21APOA2NTRK2DPTFGASCML4

Paper: PMC6521779
